Source: Rummagene, which extracts columns of genes from supplementary tables. Genes are given as human symbols even where the study used another organism, and not in the table's order.

Genes (19): PLAAT4, HLA-B, APOL3, GBP5, IRF1, HLA-C, NLRC5, B2M, SLAMF6, CD3D, CXCL9, APOL1, PSMB9, CD2, HLA-F, GPR171, SLA2, TIGIT, BTN3A3
Column: ott-12-6323.nxml--Gene
Caption: showed the highest correlation with that of HCP5 in TCGA-SKCM data are listed in **Table 2**  Top 20 HCP5 co-expressing genes in the TCGA-SKCM dataHCG26HLA-BRARRES3BTN3A3APOL3B2MCD2NLRC5GPR171SLA2CD3DPSMB9HLA-CTIGITIRF1APOL1SLAMF6HLA-FGBP5CXCL9

Paper: PMC6698080
